Source: Rummagene, which extracts columns of genes from supplementary tables. Genes are given as human symbols even where the study used another organism, and not in the table's order.

Genes (884): A2M, AAK1, AARS1, ABL1, ABL2, ABRA, ACOX3, ACP1, ACTA1, ACTB, ACTC1, ACTG1, ACTL6A, ACTN1, ACTN3, ACTN4, ACTR2, ACVR1, ACVR1B, ACVR2B, ACVRL1, ADAM28, ADCK1, ADD1, ADK, AFDN, AFF4, AHRR, AK2, AKT1, ALCAM, ALDH1A3, ALDOA, ALOX5, ALPK3, ALPP, AMOTL2, ANAPC2, ANAPC5, ANAPC7, ANK1, ANK2, ANKZF1, ANP32A, ANXA1, ANXA2, ANXA6, AP1G1, AP2A1, AP2B1, AP2M1, APBB1, APP, AR, ARAF, ARF6, ARHGAP1, ARHGAP24, ARHGAP4, ARID1A, ARID2, ARL15, ARL8B, ARPC1B, ARPC2, ASAH1, ATAD3B, ATF1, ATF2, ATF7IP, ATM, ATN1, ATP1A1, ATP1B1, ATP2A2, ATP5F1A, ATP5F1B, ATP5F1C, ATP5MG, ATP5PO, ATP6V0D1, ATP6V1A, ATP6V1B2, ATP6V1E1, ATR, ATXN1, AURKA, AURKB, AZI2, AZU1, BAD, BARD1, BBS4, BCAM, BCAR1, BCL2, BCL2L1, BCR, BIRC5, BIRC6, BLOC1S6, BMP2K, BMPR1A, BMPR1B, BPGM, BRAF, BRCA1, BRCA2, BRD3, BRD8, BTBD2, BTK, BUB1, BUB1B, C2CD2L, C2CD5, CA2, CABIN1, CACYBP, CAD, CALM1, CALM3, CALR, CAMK1, CAMK2A, CAMK2B, CAMK2D, CAMK2G, CAMK4, CAMKK1, CAMKK2, CAP1, CAPN6, CAPZA1, CAPZB, CASK, CASP3, CAT, CAV1, CAV2, CBR1, CCN2, CCNA2, CCNB1, CCNB2, CCND3, CCNF, CCNH, CCT2, CCT3, CCT4, CCT5, CCT6A, CCT7, CCT8, CD4, CD44, CD47, CDC20, CDC25C, CDC42BPA, CDC7, CDCA8, CDH1, CDH6, CDK12, CDK13, CDK14, CDK2, CDK3, CDK4, CDK5, CDK5R2, CDK7, CDK9, CDKN1A, CDKN2A, CDKN3, CELSR1, CENPA, CFL1, CFL2, CHEK2, CIB1, CIT, CKMT1A, CLIC1, CLIC4, CLK1, CLNS1A, CLTA, CLTCL1, COQ8A, CORO1A, COX5B, CPAP, CPNE1, CPNE2, CPNE4, CREB1, CRYAB, CSK, CSNK1A1, CSNK1A1L, CSNK1D, CSNK1E, CSNK1G1, CSNK1G2, CSNK1G3, CSNK2A1, CSNK2A2, CSNK2B, CSRP1, CSRP3, CSTB, CTSG, CTTN, CUEDC2, CYCS, CYFIP1, CYP11A1, CYP19A1, DAD1, DCK, DCTN1, DCTPP1, DCX, DDOST, DDR1, DDX1, DDX3X, DDX5, DES, DHRS2, DHX9, DISC1, DLD, DLG1, DLST, DMAP1, DMTN, DNAH1, DNAJB1, DNASE1, DNM1, DOK1, DOK2, DRD2, DRD3, DSTN, DYNC1H1, DYNC1I1, DYNLL1, DYNLRB1, ECHS1, EEF1A1, EEF1B2, EEF2, EGF, EGFR, EIF1B, EIF2AK1, EIF2AK4, EIF3B, EIF3C, EIF3D, EIF3E, EIF3G, EIF3H, EIF3I, EIF3J, EIF3K, EIF3M, EIF4A2, EIF4G1, EIF4G3, ELOC, EMD, ENAH, ENO1, EP400, EPB41, EPB41L1, EPB41L2, EPB41L3, EPB42, EPC1, EPC2, EPHA2, EPHA5, EPHA7, EPHB1, EPHB2, EPHB3, EPHB4, ERBB2, EWSR1, EZR, FABP5, FARSB, FASN, FBL, FER, FES, FGFR1, FGR, FHL1, FHL3, FKBP1A, FKBP2, FLII, FLNA, FMR1, FYN, G3BP1, G6PD, GAK, GAPDH, GAPVD1, GAS7, GBA1, GDI1, GFAP, GFPT1, GHR, GLB1, GNA12, GNAI2, GOT2, GRAMD1A, GRB2, GRIA1, GRM1, GSK3A, GSK3B, GSN, GSS, GTF2F1, GUSB, H3C1, HADHA, HCK, HCLS1, HDAC5, HDAC9, HIGD1A, HIPK1, HNRNPA2B1, HNRNPH1, HNRNPU, HOXC10, HPRT1, HRAS, HRNR, HSP90AA1, HSP90AB1, HSPA1A, HSPA1B, HSPA5, HSPA8, HSPA9, HSPB1, HSPD1, HSPE1, HSPH1, HTT, IARS2, ICAM1, IGF1R, IKBKE, INA, INCENP, ING3, INPPL1, INSR, IQGAP1, IRF3, IRS1, IRS2, ITPR1, ITPR3, JAK1, JAK2, KAT5, KEAP1, KIF20A, KIF23, KIT, KPNA1, KPNA2, KPNA6, KPNB1, KRAS, KRIT1, KRT10, KRT8, L1CAM, LAMA4, LAMTOR5, LASP1, LCK, LDHA, LGALS13, LGALS4, LGALS9, LIMA1, LIMK1, LIMK2, LMNA, LRPPRC, LRRC59, LSM14A, LYN, MAOA, MAP1B, MAP2, MAP2K1, MAP2K2, MAP3K11, MAP3K14, MAP3K2, MAP3K3, MAP3K5, MAP4K2, MAP4K5, MAPK1, MAPK14, MAPK15, MAPK3, MAPK6, MAPRE1, MAPT, MARCKS, MARK1, MARK2, MARK3, MARK4, MBP, MCC, MCM2, MCM3, MCM6, MCM7, MDH1, MDM2, MEF2C, MELK, MIF, MKI67, MLLT1, MME, MMP14, MNAT1, MORF4L1, MPO, MPP1, MRGBP, MTHFD1, MTPN, MX1, MYC, MYH1, MYH10, MYH9, MYL1, MYL12A, MYL6, MYO18B, MYO1E, MYOC, NANS, NBPF3, NCALD, NCAM1, NCAPD2, NCF1, NCF2, NCK1, NCK2, NCKAP1, NDC80, NDRG1, NEBL, NEFL, NEK11, NEK9, NEXN, NF1, NFASC, NLK, NME2, NONO, NOS1, NOS2, NPAT, NPPA, NQO2, NR1H4, NRAP, NRAS, NRCAM, NSF, NSMAF, NTRK1, NUCLEOLIN, NUF2, NUMA1, NUP155, OBSCN, OCA2, ODC1, OGDH, P2RX7, PABPC1, PAFAH1B2, PAFAH1B3, PAICS, PAK1, PAK4, PARVA, PBRM1, PCBD1, PCDHA4, PCMT1, PCNA, PCYT1A, PCYT1B, PDE4A, PDHA1, PDHB, PDIA2, PDK3, PDLIM5, PDPK1, PEBP1, PEX5, PFDN1, PFDN2, PFDN4, PFDN5, PFDN6, PFN1, PFN2, PGAM1, PGK1, PHACTR4, PHB1, PHB2, PHKG2, PIK3C2A, PIK3CA, PIK3CG, PIK3R1, PIN1, PIN4, PIP4K2A, PIP4K2C, PKM, PKMYT1, PKN1, PKN3, PKNOX1, PLCE1, PLD1, PLD2, PLEC, PLK1, PLK3, PLK4, POLR2A, POU2F1, POU2F2, PPIA, PPM1E, PPM1F, PPP1CA, PPP1R9A, PPP1R9B, PPP2R5C, PPP3CB, PPP3CC, PPP3R1, PRDX1, PRKAA1, PRKAA2, PRKAB1, PRKAB2, PRKACA, PRKACB, PRKCA, PRKCB, PRKCD, PRKCE, PRKCG, PRKCI, PRKCQ, PRKD2, PRKDC, PRKG1, PRTN3, PSAP, PSAT1, PSMA1, PSMA3, PSMA4, PSMA6, PSMA7, PSMB1, PSMB3, PSMB5, PSMB7, PSMC4, PSMD1, PSMD11, PSME3, PTEN, PTK2, PTK2B, PTK6, PTN, PTPN11, PTPN18, PTPRC, PXN, RAB10, RAB2A, RAB37, RAB3C, RAB4A, RAB5A, RAB5C, RAB8A, RAB8B, RAC1, RAC2, RACGAP1, RACK1, RAF1, RALGDS, RAN, RANBP1, RAP1GDS1, RAP2A, RAPGEF1, RASA1, RASA4, RASGRF1, RASGRP1, RASGRP2, RASGRP3, RASSF5, RB1, RCC2, RDX, REL, RGL1, RGL2, RHAG, RHOA, RHOD, RIMS1, RIMS2, RIN1, RIPK2, ROCK2, ROS1, RPA2, RPH3A, RPH3AL, RPL11, RPL18, RPL22, RPL28, RPL38, RPL5, RPL6, RPL7, RPL7A, RPLP0, RPLP1, RPS10, RPS12, RPS13, RPS18, RPS19, RPS2, RPS20, RPS21, RPS24, RPS3A, RPS4X, RPS6, RPS6KA2, RPS6KA3, RPS6KA4, RPS6KA6, RPS7, RPS8, RPS9, RPSA, RUVBL1, RUVBL2, S100A11, S100A6, S100A9, SACK1A, SAR1A, SCARB2, SCP2, SEC13, SEC14L1, SEC16A, SEPTIN1, SERPINB9, SESN1, SETD4, SFN, SGK1, SGO1, SGSM2, SHBG, SHC1, SHOC2, SIAH1, SIK2, SLC12A2, SLC25A5, SLC25A6, SLC2A1, SLC2A4, SLC3A2, SLC4A1, SLC4A2, SLC4A3, SLC4A4, SLC4A8, SLC8A1, SLC8A3, SLC9A1, SLK, SMAD3, SMAD4, SMAD9, SMARCA4, SMARCB1, SMARCC1, SMARCC2, SMARCD1, SMARCE1, SMURF1, SMURF2, SNCA, SNRNP200, SNRPD2, SNU13, SNX3, SOS1, SPEG, SPTA1, SPTAN1, SPTB, SPTBN1, SPTBN2, SRC, SRI, SRP9, SRPK1, SRRM2, SSB, SSH1, SSH2, SSH3, SSRP1, STAU1, STIP1, STK16, STK4, STS, STUB1, STX12, STX4, STXBP1, SUMO4, SYK, SYN1, SYN2, SYNCRIP, SYNGAP1, SYNJ2BP, TACC1, TANC1, TAOK1, TAOK3, TBK1, TBKBP1, TBL3, TCP1, TEC, TESK2, TGFBR1, TGM2, TIAM1, TJP1, TJP2, TK1, TLN1, TLR10, TMEM33, TMEM94, TMOD3, TMSB4X, TMX1, TNFRSF14, TNFRSF1B, TNIK, TNK1, TNK2, TNNI2, TNPO1, TNS1, TP53, TPI1, TPM1, TPM2, TPM3, TPP1, TPPP, TPT1, TRAF1, TRIM28, TRIOBP, TRIP13, TRRAP, TSC1, TTK, TTN, TUBA1A, TUBA1C, TUBA4A, TUBB, TUFM, TXN, TXNDC17, TYK2, U2AF1, U2AF2, UBA1, UBE2A, UBE2B, UBE2I, UBE2L3, UBE2V1, UBE3A, UCHL1, ULK3, VAMP3, VARS2, VASP, VBP1, VCL, VDAC1, VDAC2, VDAC3, VIM, VRK1, VSNL1, WASF1, WASF2, WASF3, WASL, WEE1, XPO1, XPO6, XRCC1, YBX1, YEATS4, YES1, YWHAB, YWHAE, YWHAG, YWHAH, YWHAQ, YWHAZ, ZCCHC4
Column: pone.0031015.s018.txt--CDK5R2
Caption: interactions (Appendix S8), whereas the chorein-enriched network consisted of 941 nodes and 30549 interactions (**Appendix S9**)  Network derived form fusion of Appendix S3 and Appendix S7 ChAc networks.(TXT)  Click here for additional data file

Genes (901): A2M, AAK1, AARS1, ABL1, ABL2, ACOX3, ACP1, ACTA1, ACTB, ACTC1, ACTG1, ACTL6A, ACTN1, ACTN3, ACTN4, ACTR2, ACVR1, ACVR1B, ACVR2B, ACVRL1, ADAM28, ADCK1, ADD1, ADK, AFDN, AFF4, AHRR, AK2, AKT1, ALCAM, ALDOA, ALOX5, ALPK3, ALPP, ANAPC2, ANAPC5, ANAPC7, ANK1, ANK2, ANKZF1, ANP32A, ANXA1, ANXA2, ANXA6, AP1G1, AP2A1, AP2B1, AP2M1, APBB1, APOD, APP, AR, ARAF, ARF6, ARHGAP1, ARHGAP24, ARHGAP4, ARID1A, ARID2, ARL8B, ARPC1B, ARPC2, ASAH1, ATAD3B, ATF1, ATF2, ATF7IP, ATM, ATN1, ATP1A1, ATP2A2, ATP5F1A, ATP5F1B, ATP5F1C, ATP5MG, ATP5PO, ATP6V0D1, ATP6V1A, ATP6V1B2, ATP6V1E1, ATR, ATXN1, AURKA, AURKB, AZI2, AZU1, BAD, BARD1, BBS1, BBS4, BCAM, BCAR1, BCL2, BCL2L1, BCR, BIRC5, BIRC6, BLOC1S4, BLOC1S6, BMP2K, BMPR1A, BMPR1B, BORCS5, BPGM, BRAF, BRCA1, BRCA2, BRD3, BRD8, BTBD2, BTK, BUB1, BUB1B, C2CD5, CA2, CABIN1, CACYBP, CAD, CALB1, CALM1, CALM3, CALR, CAMK1, CAMK2A, CAMK2B, CAMK2D, CAMK2G, CAMK4, CAMKK1, CAMKK2, CAP1, CAPN6, CAPZA1, CAPZB, CASK, CASP3, CAT, CAV1, CAV2, CBR1, CCN2, CCNA2, CCNB1, CCNB2, CCND3, CCNF, CCNH, CCT2, CCT3, CCT4, CCT5, CCT6A, CCT7, CCT8, CD4, CD44, CD47, CDC20, CDC25C, CDC42BPA, CDC7, CDCA8, CDH1, CDH19, CDK12, CDK13, CDK14, CDK2, CDK3, CDK4, CDK5, CDK5R2, CDK7, CDK9, CDKN1A, CDKN2A, CDKN3, CENPA, CFL1, CFL2, CHEK2, CIB1, CIT, CKMT1A, CLIC1, CLIC4, CLK1, CLNS1A, CLTA, CLTCL1, CNN2, COPZ1, COQ8A, CORO1A, COX5B, CPAP, CPNE1, CPNE4, CREB1, CRYAB, CSK, CSNK1A1, CSNK1A1L, CSNK1D, CSNK1E, CSNK1G1, CSNK1G2, CSNK1G3, CSNK2A1, CSNK2A2, CSNK2B, CSRP1, CSRP3, CSTB, CTSG, CTTN, CUEDC2, CYCS, CYFIP1, CYP11A1, CYP19A1, DAD1, DCK, DCTN1, DCTPP1, DCX, DDOST, DDR1, DDX1, DDX3X, DDX5, DES, DHRS2, DHX9, DISC1, DISP3, DLD, DLG1, DLST, DMAP1, DMTN, DNAH1, DNAJB1, DNASE1, DNM1, DOK1, DOK2, DRD2, DRD3, DSTN, DYNC1H1, DYNC1I1, DYNC1LI2, DYNLL1, DYNLRB1, ECHS1, EEF1A1, EEF1B2, EEF2, EGF, EGFR, EIF1, EIF1B, EIF2AK1, EIF2AK4, EIF3B, EIF3C, EIF3D, EIF3E, EIF3G, EIF3H, EIF3I, EIF3J, EIF3K, EIF3M, EIF4A2, EIF4G1, EIF4G3, ELOC, EMD, ENAH, ENO1, EP400, EPB41, EPB41L1, EPB41L2, EPB41L3, EPB42, EPC1, EPC2, EPHA2, EPHA5, EPHA7, EPHB1, EPHB2, EPHB3, EPHB4, ERBB2, EWSR1, EZR, FABP5, FARSB, FASN, FBL, FER, FES, FGFR1, FGR, FHL1, FHL3, FKBP1A, FKBP2, FKBP6, FLII, FLNA, FMR1, FRMPD4, FYN, G3BP1, G6PD, GAK, GAPDH, GAPVD1, GAS7, GBA1, GDI1, GFAP, GFPT1, GHR, GLB1, GLO1, GNA12, GNAI2, GOT2, GRAMD1A, GRB2, GRIA1, GRM1, GSK3A, GSK3B, GSN, GSS, GTF2F1, GUSB, GYPC, H3C1, H3C10, HADHA, HCK, HCLS1, HDAC5, HDAC9, HIPK1, HNF4G, HNRNPA2B1, HNRNPAB, HNRNPH1, HNRNPU, HOXC10, HPRT1, HRAS, HRNR, HSD17B4, HSP90AA1, HSP90AB1, HSPA1A, HSPA1B, HSPA5, HSPA8, HSPA9, HSPB1, HSPD1, HSPE1, HSPH1, HTT, IARS2, ICAM1, IGF1R, IKBKE, INA, INCENP, ING3, INPPL1, INSR, IQGAP1, IRF3, IRS1, IRS2, ITPR1, ITPR3, JAK1, JAK2, KAT5, KIF20A, KIF23, KIT, KPNA1, KPNA2, KPNA6, KPNB1, KRAS, KRIT1, KRT10, KRT8, L1CAM, LAMA4, LAMTOR5, LASP1, LCK, LDHA, LGALS4, LGALS9, LIMA1, LIMK1, LIMK2, LMNA, LMOD1, LRPPRC, LRRC59, LSM14A, LYN, MAOA, MAP1B, MAP2, MAP2K1, MAP2K2, MAP3K11, MAP3K14, MAP3K2, MAP3K3, MAP3K5, MAP4K2, MAP4K5, MAPK1, MAPK14, MAPK15, MAPK3, MAPK6, MAPRE1, MAPT, MARCKS, MARK1, MARK2, MARK3, MARK4, MBP, MCC, MCM2, MCM3, MCM6, MCM7, MDH1, MDM2, MEF2C, MELK, MIF, MKI67, MLLT1, MME, MNAT1, MORF4L1, MPO, MPP1, MRGBP, MRPL57, MTHFD1, MTPN, MX1, MYC, MYH1, MYH10, MYH9, MYL1, MYL12A, MYL6, MYO1E, MYOC, NANS, NBPF3, NCALD, NCAM1, NCAPD2, NCF1, NCF2, NCK1, NCK2, NCKAP1, NDC80, NDRG1, NEFL, NEK1, NEK11, NEK3, NEK9, NEXN, NF1, NFASC, NLK, NME2, NONO, NOS1, NOS2, NPAT, NQO2, NR1H4, NRAP, NRAS, NRCAM, NSF, NSMAF, NSUN2, NT5E, NTRK1, NUCLEOLIN, NUF2, NUMA1, NUP155, OBSCN, ODC1, OGDH, OSTF1, P2RX7, PABPC1, PAFAH1B2, PAFAH1B3, PAICS, PAK1, PAK4, PARVA, PBRM1, PCDHA4, PCMT1, PCNA, PCYT1B, PDE4A, PDHA1, PDHB, PDIA2, PDK3, PDLIM5, PDPK1, PEBP1, PEX5, PFAS, PFDN1, PFDN2, PFDN4, PFDN5, PFDN6, PFN1, PFN2, PGAM1, PGK1, PGK2, PGM1, PHB1, PHB2, PHKG2, PIK3C2A, PIK3CA, PIK3CG, PIK3R1, PIN1, PIN4, PIP4K2A, PIP4K2C, PKM, PKMYT1, PKN1, PKN3, PLCE1, PLD1, PLD2, PLEC, PLK1, PLK3, PLK4, POLR2A, POU2F1, POU2F2, PPIA, PPM1E, PPM1F, PPP1CA, PPP1R9A, PPP1R9B, PPP2R5C, PPP3CB, PPP3CC, PPP3R1, PRDX1, PRKAA1, PRKAA2, PRKAB1, PRKAB2, PRKACA, PRKACB, PRKCA, PRKCB, PRKCD, PRKCE, PRKCG, PRKCI, PRKCQ, PRKD2, PRKDC, PRKG1, PROCR, PRTN3, PSAP, PSAT1, PSMA1, PSMA3, PSMA4, PSMA6, PSMA7, PSMB1, PSMB3, PSMB5, PSMB7, PSMC4, PSMD1, PSMD11, PSME3, PTEN, PTK2, PTK2B, PTK6, PTN, PTOV1, PTPN11, PTPN18, PTPRC, PXN, QRICH2, RAB10, RAB11B, RAB2A, RAB37, RAB3C, RAB4A, RAB5A, RAB5C, RAB8A, RAB8B, RAC1, RAC2, RACGAP1, RACK1, RAF1, RALGDS, RAN, RANBP1, RAP1GDS1, RAP2A, RAPGEF1, RASA1, RASA4, RASGRF1, RASGRP1, RASGRP3, RASSF5, RB1, RCC2, RDX, REL, RGL1, RGL2, RHAG, RHOA, RHOD, RIMS1, RIMS2, RIN1, RIPK2, ROCK2, ROS1, RPA2, RPH3A, RPH3AL, RPL11, RPL18, RPL22, RPL28, RPL38, RPL5, RPL6, RPL7, RPL7A, RPLP0, RPLP1, RPS10, RPS12, RPS13, RPS18, RPS19, RPS2, RPS20, RPS21, RPS24, RPS3A, RPS4X, RPS6, RPS6KA2, RPS6KA3, RPS6KA4, RPS6KA6, RPS7, RPS8, RPS9, RPSA, RRN3, RUVBL1, RUVBL2, S100A11, S100A6, S100A9, SACK1A, SAR1A, SCARB2, SCN10A, SCP2, SEC13, SEC16A, SEPTIN8, SERPINB9, SESN1, SESN2, SESN3, SETD4, SFN, SGK1, SGO1, SHBG, SHC1, SHOC2, SIAH1, SIK2, SLC12A2, SLC25A5, SLC25A6, SLC2A1, SLC2A4, SLC3A2, SLC4A1, SLC4A2, SLC4A3, SLC4A4, SLC8A1, SLC8A3, SLC9A1, SLK, SMAD3, SMAD4, SMAD9, SMARCA4, SMARCB1, SMARCC1, SMARCC2, SMARCD1, SMARCE1, SMURF1, SMURF2, SNCA, SNRNP200, SNRPD2, SNU13, SNX3, SOS1, SPEG, SPINK7, SPTA1, SPTAN1, SPTB, SPTBN1, SPTBN2, SRC, SRI, SRP9, SRPK1, SRRM2, SSB, SSH1, SSH3, SSRP1, STAU1, STIP1, STK16, STK4, STS, STUB1, STX12, STX4, STXBP1, SUMO4, SYK, SYN1, SYN2, SYNCRIP, SYNGAP1, SYNJ2BP, TACC1, TAGLN2, TANC1, TAOK1, TAOK3, TBK1, TBKBP1, TBL3, TCP1, TEC, TESK2, TGFBR1, TGM2, TIAM1, TIMM13, TJP1, TJP2, TK1, TLN1, TLR10, TMEM33, TMEM94, TMOD3, TMSB4X, TMX1, TNFRSF14, TNFRSF1B, TNIK, TNK1, TNK2, TNNI2, TNPO1, TNS1, TP53, TPI1, TPM1, TPM2, TPM3, TPP1, TPPP, TPT1, TRAF1, TRIM28, TRIOBP, TRIP13, TRRAP, TSC1, TSN, TTK, TTN, TUBA1A, TUBA1C, TUBA4A, TUBB, TUFM, TXN, TXNDC17, TYK2, U2AF1, U2AF2, UBA1, UBE2A, UBE2B, UBE2I, UBE2L3, UBE2V1, UBE3A, UCHL1, ULK3, VAMP3, VARS1, VARS2, VASP, VBP1, VCL, VDAC1, VDAC2, VDAC3, VIM, VPS13A, VRK1, VSNL1, WASF1, WASF2, WASF3, WASL, WEE1, XDH, XPO1, XPO6, XRCC1, YBX1, YEATS4, YES1, YWHAB, YWHAE, YWHAG, YWHAH, YWHAQ, YWHAZ
Column: pone.0031015.s018.txt--CDK5

Genes (13): ABL1, ABL2, AURKA, CDK5, EPHB2, EPHB4, FYN, LYN, MAP4K2, MAPK14, PDPK1, TGFBR1, TTN
Column: pone.0031015.s021.txt--CDK5; pone.0031015.s034.txt--Interactor_A
Caption: The resulting highly restricted sub-network consisted of 14 proteins and 89 interactions (Figure 5, **Appendix S12**)  Network as in Appendix S11, but reduced to include only proteins having gene ontology (GO) attributes in the domains: erythrocyte development; neurogenesis (shown in Figure 5).(TXT)  Click here for additional data file

Genes (14): ABL1, ABL2, AURKA, CDK5, EPHB2, EPHB4, FYN, LYN, MAP4K2, MAPK14, PDPK1, RPS6KA3, TGFBR1, TTN
Column: pone.0031015.s021.txt--RPS6KA3; pone.0031015.s034.txt--Interactor_B; pone.0031015.s033.txt--ID; pone.0031015.s032.txt--ID

Genes (126): ABCA1, ABL2, ACVR1, ADCK1, AKT1, ANXA1, ANXA4, ARAF, BMPR1A, BTF3, BTF3L4, C1GALT1C1, CALM1, CALM3, CANX, CASKIN1, CBL, CDC37, CDC42BPA, CDK2, CDKN1A, CHML, COIL, CREB1, CRYBA2, CRYBB2, CSNK2A1, CSNK2B, DAB2, DNM1, ELP1, ESR1, EWSR1, FEZ1, FSCN1, FYN, GDF9, GNAS, GOLGA4, GORASP1, GSK3B, GTF2F1, HAP1, HLA-B, HMOX2, IKBKE, INMT, ITGB2, KEL, KIF1C, KLHL8, LGALS3, LMNB1, MAGEA11, MAP4K2, MAPK1, MAPK14, MAPK3, MAPK9, MARK1, MCRS1, MYL2, NDUFB9, NDUFS1, NFKBIA, PLA2G4A, POLB, PRDX4, PRDX6, PRKAA1, PRKAA2, PRKACB, PRKCA, PRKCQ, PRKCZ, PRKG1, PRPH, PSMA3, PTGDR, PTPRC, RAB1A, RAB27A, RAB3A, RAB3B, RAB3D, RAB4A, RAB5A, RAB6A, RAB8A, RABGGTB, RAC1, RARA, RBBP6, RIMS2, RPH3AL, RPS27A, RPS6KA3, SAT1, SET, SH3GL3, SNAP25, SPN, SRSF7, STX1A, STX4, TBXA2R, TFRC, TGFBR1, TNNT3, TSC2, TTN, UBE2E1, UNC13B, VASP, VCL, VIM, WAS, WDR33, XK, YWHAB, YWHAG, YWHAH, YWHAQ, YWHAZ, ZHX1, ZYX
Column: pone.0031015.s023.txt--ID; pone.0031015.s022.txt--ID
Caption: analysis we calculated the centrality scores for every node of the Xk_to_P-tyr-network (see Methods) (**Appendix S14**)  Table of protein attributes for Appendix S1 network in the category: Node centrality indexes.(TXT)  Click here for additional data file

Genes (129): ACP1, ACTA1, ACTB, ACTC1, ACVR1, ANK1, ANK2, APP, ARF6, ARHGAP1, ATP2A2, ATP5F1C, ATR, AURKB, BAD, BCL2L1, BRCA1, BTK, CA2, CALM1, CAMK1, CAMKK2, CASP3, CAT, CBR1, CD4, CD44, CDH1, CDK14, CDK2, CDKN2A, CELSR1, CLTCL1, CREB1, CSNK1E, CSNK1G1, DCTN1, DHX9, DMTN, DRD3, DYNLL1, ECHS1, EGF, EGFR, EPB41, EPB41L3, EPB42, ERBB2, FGFR1, FYN, GAPDH, GHR, GRB2, GRIA1, GSK3B, HCLS1, HSPA1A, HSPA9, HSPB1, HSPD1, IGF1R, ITPR1, ITPR3, KPNB1, KRAS, LIMA1, LRRC59, MAPK1, MAPK14, MAPT, MPP1, MYH10, MYH9, NCAM1, NCK1, NFASC, NONO, NRAS, PCMT1, PDPK1, PEBP1, PIK3R1, PIP4K2A, PLK3, PPP3CB, PPP3CC, PRKCB, PRKDC, PSAP, PSMB5, PTPRC, RAB37, RAB3C, RAC1, RB1, RDX, RIMS1, RIMS2, RPS3A, RPS6KA3, S100A11, SETD4, SLC8A3, SMAD3, SNRNP200, SNRPD2, SNX3, SPTA1, SPTAN1, SPTB, SPTBN1, SRP9, SYN1, TEC, TGFBR1, TMOD3, TP53, TPM1, TPM2, TTN, TUBA4A, TUFM, TXN, XPO1, YWHAB, YWHAE, YWHAG, YWHAH, YWHAQ
Column: pone.0031015.s013.txt--ABL1
Caption: and S2. The chorein_to_P-tyr-network consisted of 132 proteins and 1348 interactions (Appendix S3 and **S4**)  List of all shortest paths connecting chorein to proteins whose phosphorylation in tyrosine was found altered in RBCs from ChAc patients.(TXT)  Click here for additional data file

Genes (131): ABL1, ACP1, ACTA1, ACTB, ACTC1, ACVR1, ANK1, ANK2, APP, ARF6, ARHGAP1, ATP2A2, ATP5F1C, ATR, AURKB, BAD, BCL2L1, BRCA1, BTK, CA2, CALM1, CAMK1, CAMKK2, CASP3, CAT, CBR1, CD4, CD44, CDH1, CDK14, CDK2, CDKN2A, CELSR1, CLTCL1, CREB1, CSNK1E, CSNK1G1, DCTN1, DHX9, DMTN, DRD3, DYNLL1, ECHS1, EGF, EGFR, EPB41, EPB41L3, EPB42, ERBB2, FGFR1, FYN, GAPDH, GHR, GRB2, GRIA1, GSK3B, HCLS1, HSPA1A, HSPA9, HSPB1, HSPD1, IGF1R, ITPR1, ITPR3, KPNB1, KRAS, LIMA1, LRRC59, MAPK1, MAPK14, MAPT, MPP1, MYH10, MYH9, NCAM1, NCK1, NFASC, NONO, NRAS, PCMT1, PDPK1, PEBP1, PIK3R1, PIP4K2A, PLK3, PPP3CB, PPP3CC, PRKCB, PRKDC, PSAP, PSMB5, PTPRC, RAB37, RAB3C, RAC1, RB1, RDX, RIMS1, RIMS2, RPS3A, RPS6KA3, S100A11, SETD4, SLC8A3, SMAD3, SNRNP200, SNRPD2, SNX3, SPTA1, SPTAN1, SPTB, SPTBN1, SRP9, SYN1, TEC, TGFBR1, TMOD3, TP53, TPM1, TPM2, TTN, TUBA4A, TUFM, TXN, VPS13A, XPO1, YWHAB, YWHAE, YWHAG, YWHAH, YWHAQ
Column: pone.0031015.s026.txt--ID; pone.0031015.s025.txt--ID
Caption: the analysis by calculating the centrality scores for every node of the chorein _to_P-tyr-network (**Appendix S17**)  Table of protein attributes for Appendix S3 network in the category: Node centrality indexes.(TXT)  Click here for additional data file

Genes (15): ACVR1, ANXA4, CDK2, GSK3B, LMNB1, MAPK1, MAPK14, MAPK3, PLA2G4A, PRDX6, PRKCA, PRKCQ, PRPH, RARA, TGFBR1
Column: pone.0031015.s014.txt--INMT
Caption: proteins showed a rather indirect connection, with 3- to 4-degrees of separation (Figure 2, **Appendix S5**)  Network cluster of proteins linking DUSP13 to proteins found de-phosphorylated in tyrosine in RBCs from McLeod patients.(TXT)  Click here for additional data file

Genes (14): ACVR1, CDK2, GSK3B, KLHL8, LMNB1, MAPK1, MAPK14, MAPK3, PLA2G4A, PRDX6, PRKCA, PRKCQ, RARA, TGFBR1
Column: pone.0031015.s014.txt--KLHL8

Genes (126): ABL1, ACP1, ACTA1, ACTB, ACTC1, ACVR1, ANK1, ANK2, APP, ARF6, ARHGAP1, ATP2A2, ATP5F1C, ATR, AURKB, BAD, BCL2L1, BRCA1, BTK, CA2, CALM1, CAMK1, CAMKK2, CASP3, CBR1, CD4, CD44, CDH1, CDK14, CDK2, CDKN2A, CELSR1, CLTCL1, CREB1, CSNK1E, CSNK1G1, DCTN1, DHX9, DMTN, DRD3, DYNLL1, ECHS1, EGF, EGFR, EPB41, EPB41L3, EPB42, ERBB2, FGFR1, FYN, GAPDH, GHR, GRB2, GSK3B, HCLS1, HSPA1A, HSPA9, HSPB1, HSPD1, IGF1R, ITPR1, ITPR3, KPNB1, KRAS, LIMA1, LRRC59, MAPK1, MAPK14, MAPT, MPP1, MYH10, MYH9, NCAM1, NCK1, NFASC, NONO, PCMT1, PDPK1, PEBP1, PIK3R1, PIP4K2A, PLK3, PPP3CB, PPP3CC, PRKCB, PRKDC, PSAP, PSMB5, PTPRC, RAB3C, RAC1, RB1, RDX, RIMS1, RIMS2, RPS3A, RPS6KA3, S100A11, SETD4, SLC8A3, SMAD3, SNRNP200, SNRPD2, SNX3, SPTA1, SPTAN1, SPTB, SPTBN1, SRP9, SYN1, TEC, TGFBR1, TMOD3, TP53, TPM1, TPM2, TTN, TUBA4A, TUFM, TXN, XPO1, YWHAB, YWHAE, YWHAG, YWHAH, YWHAQ
Column: pone.0031015.s012.txt--YWHAB
Caption: interactions (Appendix S1 and S2). The chorein_to_P-tyr-network consisted of 132 proteins and 1348 interactions (**Appendix S3**)  Network of proteins connecting, by means of shortest paths, chorein to proteins whose phosphorylation in tyrosine was found altered in RBCs from ChAc patients.(TXT)  Click here for additional data file

Genes (128): ABL1, ACP1, ACTA1, ACTB, ACTC1, ACVR1, ANK1, ANK2, APP, ARHGAP1, ATP2A2, ATP5F1C, ATR, AURKB, BAD, BCL2L1, BRCA1, BTK, CA2, CALM1, CAMK1, CAMKK2, CASP3, CAT, CBR1, CD4, CD44, CDH1, CDK14, CDK2, CDKN2A, CLTCL1, CREB1, CSNK1E, CSNK1G1, DCTN1, DHX9, DMTN, DRD3, DYNLL1, ECHS1, EGF, EGFR, EPB41, EPB41L3, EPB42, ERBB2, FGFR1, FYN, GAPDH, GHR, GRB2, GRIA1, GSK3B, HCLS1, HSPA1A, HSPA9, HSPB1, HSPD1, IGF1R, ITPR1, ITPR3, KPNB1, KRAS, LIMA1, LRRC59, MAPK1, MAPK14, MAPT, MPP1, MYH10, MYH9, NCAM1, NCK1, NFASC, NONO, NRAS, PCMT1, PDPK1, PEBP1, PIK3R1, PIP4K2A, PLK3, PPP3CC, PRKCB, PRKDC, PSAP, PSMB5, PTPRC, RAB37, RAB3C, RAC1, RB1, RDX, RIMS1, RIMS2, RPS3A, RPS6KA3, S100A11, SETD4, SLC8A3, SMAD3, SNRNP200, SNRPD2, SNX3, SPTA1, SPTAN1, SPTB, SPTBN1, SRP9, SYN1, TEC, TGFBR1, TMOD3, TP53, TPM1, TPM2, TTN, TUBA4A, TUFM, TXN, VPS13A, XPO1, YWHAB, YWHAE, YWHAG, YWHAH, YWHAQ
Column: pone.0031015.s012.txt--HSPA1A

Genes (40): ABL1, ABL2, ARAF, AURKA, AURKB, BRAF, CAMK2B, CAMK2D, CDK2, CDK5, CSK, CSNK1D, CSNK2A1, EPHB2, EPHB4, FER, FYN, GSK3B, HCK, LYN, MAP3K2, MAP4K2, MAPK1, MAPK14, MAPK3, PAK4, PDPK1, PRKAA1, PRKCA, PRKDC, PTK2B, RPS6KA3, SRC, TEC, TGFBR1, TNK1, TTN, TYK2, WEE1, YES1
Column: pone.0031015.s020.txt--CSK; pone.0031015.s020.txt--LYN; pone.0031015.s031.txt--ID
Caption: centroid and betweenness above the average (far and top right of the Figure 3B; **Appendix S11**)  Network as in Appendix S10, but reduced to include only proteins having both centroid and betweenness centrality indexes over the total network average.(TXT)  Click here for additional data file

Genes (351): AAK1, ABCA1, ABL1, ABL2, ACOX3, ACTB, ACTN4, ACVR1, ACVR1B, ACVR2A, ACVR2B, ADAM28, ADCK1, ADK, AFF4, AHRR, AKT1, ALDOA, ALPK3, ANAPC5, ANAPC7, ANP32A, ANXA1, ANXA4, AP2A1, AP2B1, AP2M1, ARAF, ATAD3B, ATF2, ATM, ATP5F1A, ATP5F1B, ATP5F1C, ATR, AURKA, AURKB, AZI2, BCR, BMP2K, BMPR1A, BRAF, BRD3, BTF3, BTK, C1GALT1, C1GALT1C1, C2CD5, CAD, CALCOCO1, CALM1, CALM3, CAMK2A, CAMK2B, CAMK2D, CAMK2G, CAMKK2, CANX, CASKIN1, CAT, CBL, CCDC85B, CCNH, CDC37, CDC42BPA, CDK12, CDK13, CDK2, CDK3, CDK5, CDK7, CDK9, CDKN1A, CHML, CLK1, COIL, COQ8A, CREB1, CRK, CRYBA2, CRYBB2, CRYBB3, CSK, CSNK1A1, CSNK1A1L, CSNK1D, CSNK1E, CSNK1G1, CSNK1G2, CSNK1G3, CSNK2A1, CSNK2A2, CSNK2B, DAB2, DCK, DCTPP1, DDR1, DEAF1, DNM1, DOK1, DOK2, DST, EGFR, EIF2AK1, EIF2AK4, EIF3J, ELP1, EPHA2, EPHA5, EPHA7, EPHB1, EPHB2, EPHB3, EPHB4, ERBB2, ERBB3, ERBB4, ESR1, EWSR1, FER, FES, FEZ1, FGFR1, FGR, FRK, FSCN1, FYN, G3BP1, GAK, GAPVD1, GDF9, GFPT1, GNAS, GOLGA4, GORASP1, GP2, GPX1, GRAMD1A, GRB2, GSK3A, GSK3B, GTF2F1, HAP1, HCK, HIPK1, HLA-B, HRAS, HRNR, HSP90AB1, IGF1R, IKBKE, INMT, INPPL1, INSR, ITGB2, JAK1, JAK2, KEL, KIF1C, KIT, KLHL8, LCK, LGALS3, LIMK1, LIMK2, LMNB1, LRSAM1, LSM14A, LYN, MAGEA11, MAP2, MAP2K2, MAP3K11, MAP3K2, MAP3K3, MAP3K4, MAP4, MAP4K2, MAP4K5, MAPK1, MAPK10, MAPK14, MAPK15, MAPK3, MAPK6, MAPK9, MAPT, MARK1, MARK2, MARK3, MARK4, MCRS1, MED28, MELK, MLLT1, MN1, MNAT1, MYL2, MYO5A, MYOC, NCF2, NCK1, NCK2, NDUFB9, NDUFS1, NEK11, NEK9, NFKBIA, NLK, NQO2, NTRK1, NUAK1, PAK2, PAK4, PCARE, PDE4A, PDHA1, PDPK1, PHKG2, PIK3C2A, PIK3R1, PIP4K2C, PKMYT1, PKN1, PKN3, PLA2G4A, PLCG1, PLK1, PLK4, POLB, PPARD, PPP1R12C, PRDX4, PRDX6, PRKAA1, PRKAA2, PRKAB1, PRKAB2, PRKACB, PRKCA, PRKCB, PRKCD, PRKCG, PRKCQ, PRKCZ, PRKD2, PRKDC, PRKG1, PRPH, PRPH2, PSMA3, PTK2B, PTK6, PTPN18, PTPRC, RAB1A, RAB26, RAB27A, RAB27B, RAB3B, RAB3D, RAB3GAP1, RAB4A, RAB5A, RAB6A, RAB8A, RABGGTB, RAC1, RARA, RBBP6, RIMS2, RIN1, RIPK2, ROCK2, RPH3AL, RPS27A, RPS6KA2, RPS6KA3, RPS6KA4, RPS6KA6, SACK1A, SAT1, SEC16A, SET, SFN, SH3GL3, SHC1, SIK2, SLK, SMURF1, SNAP25, SORBS2, SPEG, SPN, SRC, SRI, SRRM2, SRSF7, SSB, STK11, STK16, STX1A, STX4, SUMO4, SYK, TAOK1, TAOK3, TBK1, TBKBP1, TBXA2R, TEC, TESK2, TFRC, TGFBR1, TMEM94, TMX1, TNFRSF14, TNIK, TNK1, TNK2, TNNI1, TNNT3, TRIM28, TRIM63, TRIP10, TSC2, TTC9B, TTN, TYK2, UBC, UBE2E1, ULK3, UNC13B, USP6, VASP, VCL, VIM, WAS, WASL, WDR33, WEE1, XK, YES1, YWHAB, YWHAE, YWHAG, YWHAH, YWHAQ, YWHAZ, ZHX1, ZYX
Column: pone.0031015.s017.txt--ULK3
Caption: S7. Upon network union, the Xk-enriched network consisted of 373 nodes and 17080 interactions (**Appendix S8**)  Network derived form fusion of Appendix S1 and Appendix S6 McLeod networks.(TXT)  Click here for additional data file

Genes (348): AAK1, ABCA1, ABL1, ABL2, ACOX3, ACTB, ACTN4, ACVR1, ACVR1B, ACVR2A, ACVR2B, ADAM28, ADCK1, ADK, AFF4, AHRR, AKT1, ALDOA, ALPK3, ANAPC5, ANAPC7, ANP32A, ANXA1, ANXA4, AP2A1, AP2B1, AP2M1, ARAF, ATAD3B, ATF2, ATM, ATP5F1A, ATP5F1B, ATP5F1C, ATP8A2, ATR, AURKA, AURKB, AZI2, B3GNT2, BCR, BMP2K, BMPR1A, BRAF, BRD3, BTF3, BTF3L4, BTK, C1GALT1C1, C2CD5, CAD, CALCOCO1, CALM1, CALM3, CAMK2A, CAMK2B, CAMK2D, CAMK2G, CAMKK2, CANX, CAT, CBL, CCDC85B, CCNH, CDC37, CDC42BPA, CDK12, CDK13, CDK2, CDK3, CDK5, CDK7, CDK9, CDKN1A, CHML, CLK1, COIL, COQ8A, CREB1, CRK, CRYBA2, CRYBB1, CSK, CSNK1A1, CSNK1A1L, CSNK1D, CSNK1E, CSNK1G1, CSNK1G2, CSNK1G3, CSNK2A1, CSNK2A2, CSNK2B, DAB2, DCK, DCTPP1, DDR1, DEAF1, DNM1, DOK1, DOK2, DST, EGFR, EIF2AK1, EIF2AK4, EIF3J, ELP1, EPHA2, EPHA5, EPHA7, EPHB1, EPHB2, EPHB3, EPHB4, ERBB2, ERBB3, ERBB4, ESR1, EWSR1, FER, FES, FEZ1, FGFR1, FGR, FRK, FSCN1, FYN, G3BP1, GAK, GAPVD1, GDF9, GFPT1, GNAS, GORASP1, GP2, GRAMD1A, GRB2, GSK3A, GSK3B, GTF2F1, HAP1, HCK, HIPK1, HLA-B, HMOX2, HNF4G, HRAS, HRNR, HSP90AB1, IGF1R, IKBKE, IMMT, INPPL1, INSR, ITGB2, JAK1, JAK2, KEL, KIF1C, KIT, KLHL8, KRT15, LCK, LGALS3, LIMK1, LIMK2, LMNB1, LRSAM1, LSM14A, LYN, MAGEA11, MAP2, MAP2K2, MAP3K11, MAP3K2, MAP3K3, MAP3K4, MAP4, MAP4K2, MAP4K5, MAPK1, MAPK10, MAPK14, MAPK15, MAPK3, MAPK6, MAPK9, MAPT, MARK1, MARK2, MARK3, MARK4, MED28, MELK, MLLT1, MN1, MNAT1, MYL2, MYO5A, MYOC, NCF2, NCK1, NCK2, NDUFB9, NEK11, NEK9, NFKBIA, NLK, NQO2, NTRK1, NUAK1, OPN3, PAK2, PAK4, PDE4A, PDHA1, PDPK1, PHKG2, PIK3C2A, PIK3R1, PIP4K2C, PKMYT1, PKN1, PKN3, PLA2G4A, PLCG1, PLK1, PLK4, POLB, PPARD, PPP1R12C, PPP4C, PRDX4, PRDX6, PRKAA1, PRKAA2, PRKAB1, PRKAB2, PRKACB, PRKCA, PRKCB, PRKCD, PRKCG, PRKCQ, PRKCZ, PRKD2, PRKDC, PRKG1, PRPH, PSMA3, PTGDR, PTK2B, PTK6, PTPN18, PTPRC, RAB1A, RAB27A, RAB3A, RAB3B, RAB3C, RAB4A, RAB5A, RAB6A, RAB8A, RABGGTB, RAC1, RARA, RBBP6, RIMS2, RIN1, RIPK2, ROCK2, RPH3AL, RPS27A, RPS6KA2, RPS6KA3, RPS6KA4, RPS6KA6, SACK1A, SAT1, SEC16A, SET, SFN, SH3GL3, SHC1, SIK2, SIVA1, SLK, SMURF1, SNAP25, SORBS2, SPEG, SPN, SRC, SRI, SRRM2, SRSF7, SSB, STK11, STK16, STX1A, STX4, SUMO4, SYK, TAOK1, TAOK3, TBK1, TBKBP1, TBXA2R, TEC, TESK2, TFRC, TGFBR1, TMEM94, TMX1, TNFRSF14, TNIK, TNK1, TNK2, TNNI1, TNNT3, TRIM28, TRIM63, TRIP10, TRIP13, TSC2, TTN, TYK2, UBC, ULK3, UNC13B, VASP, VCL, VIM, WAS, WASL, WDR33, WEE1, XK, YES1, YWHAB, YWHAE, YWHAG, YWHAH, YWHAQ, YWHAZ, ZHX1, ZYX
Column: pone.0031015.s017.txt--ATR

Genes (122): ABCA1, ABL2, ACVR1, ADCK1, AKT1, ANXA1, ANXA4, ARAF, BMPR1A, BTF3, C1GALT1C1, CALM1, CALM3, CANX, CASKIN1, CBL, CDC37, CDC42BPA, CDK2, CDKN1A, CHML, COIL, CREB1, CRYBA2, CRYBB2, CSNK2A1, CSNK2B, DAB2, DNM1, ELP1, ESR1, EWSR1, FEZ1, FSCN1, FYN, GDF9, GNAS, GOLGA4, GORASP1, GSK3B, GTF2F1, HAP1, HLA-B, IKBKE, INMT, ITGB2, KEL, KIF1C, KLHL8, LGALS3, LMNB1, MAGEA11, MAP4K2, MAPK1, MAPK14, MAPK3, MAPK9, MARK1, MCRS1, MYL2, NDUFB9, NDUFS1, NFKBIA, PLA2G4A, POLB, PRDX4, PRDX6, PRKAA1, PRKAA2, PRKACB, PRKCA, PRKCQ, PRKCZ, PRKG1, PRPH, PSMA3, PTPRC, RAB1A, RAB27A, RAB3B, RAB3D, RAB4A, RAB5A, RAB6A, RAB8A, RABGGTB, RAC1, RARA, RBBP6, RIMS2, RPH3AL, RPS27A, RPS6KA3, SAT1, SET, SH3GL3, SNAP25, SPN, SRSF7, STX1A, STX4, TBXA2R, TFRC, TGFBR1, TNNT3, TSC2, TTN, UBE2E1, UNC13B, VASP, VCL, VIM, WAS, WDR33, XK, YWHAB, YWHAG, YWHAH, YWHAQ, YWHAZ, ZHX1, ZYX
Column: pone.0031015.s010.txt--RAB3D
Caption: in red cells (see Methods). The Xk_to_P-tyr-network consisted of 129 proteins and 738 interactions (**Appendix S1**)  Network of proteins connecting, by means of shortest paths, Xk to proteins whose phosphorylation in tyrosine was found altered in RBCs from McLeod patients.(TXT)  Click here for additional data file

Paper: PMC3280254 (part 1 of 2)
